Paper: PMC11848746
Gene lists read by software from the paper's tables and supplementary files (Rummagene). Names were converted to human gene symbols, whatever the organism studied; row order is not kept.

Column: bjcvs-40-02-e20240080.nxml--Abbreviations_Acronyms_Symbols
Genes (6): AQP1, ATP8A2, CAD, CPB1, EPHB4, KAT2B
